Source: Rummagene, which extracts columns of genes from supplementary tables. Genes are given as human symbols even where the study used another organism, and not in the table's order.

Genes (65): ACYP2 ADRA1A AGR2 AGTPBP1 ANKS1B ARHGAP15 ARIH2 B4GALT6 CALCRL CENPA CENPI CIB3 COL7A1 CPD CSMD2 CUL1 DCUN1D3 DKK4 ELF1 FCGR3A FOXF2 FOXL2 FOXP1 GET1 GPD2 GPR12 GRK3 GSC GYG1 HEY1 HIVEP1 ITFG1 KCNJ4 KIF5B KRTAP10-8 LSM6 MASTL MPP4 NKX2-4 OLR1 OXT PAFAH1B2 PLEKHA3 PPP1R3C PPP2R2D PRKX PTPRU RAB10 RADIL RAP1GDS1 RC3H2 RIOK1 RNF2 SAV1 SLC7A5 SNRNP35 ST7 TLE2 TMEM158 UBA52 UBB UPRT USP25 ZG16 ZNF354A
Column: pone.0020771.s002.docx-0-Gene_symbol
Caption: between rats given a secondary or a sham challenge and offered HP or LP (**Table S2**)  Genes differentially expressed as a consequence of the interaction between protein supplementation and a secondary N.brasiliensis challenge in lactating rats (P<0.05, FC>1, No MTC). (DOCX)  Click here for additional data file

Genes (76): ACTN1 AGR2 ALDH8A1 ALOX5 ALOX5AP BCHE BMX CACNA2D1 CALD1 CBR1 CCL11 CD44 CD55 CFL2 CHI3L1 CLCA1 CMA1 CNN1 COL6A3 CPA3 CPT1B CRYAB CSRP1 CXCL11 CYSLTR1 DCLK1 DES DNASE1 DUOX2 DUOXA2 FAM151A FAM3D FCGR2B FHL1 FLNC FN1 G6PC1 GPX2 GSDMC GZMB HSPB1 IL33R ITGA5 ITLN1 LGALS1 MAOB MCTP2 MMP10 MS4A2 NKG7 NMU NRG1 PBLD PCP4 PGM5 PLA2G4C PLA2G7 PLAU PLTP POSTN PTGS2 RGS13 SCARB1 SERPINE1 SH2D6 SH2D7 SLC2A1 SLC38A8 SPINK4 SRGN STRIP2 TAGLN TIMP1 TPSB2 TPSG1 TUBB6
Column: pone.0020771.s001.docx-0-Gene_symbol
Caption: these 91 genes had greater than 1.5 fold change expression, either up- or down-regulated (**Table S1**)  Extended list of significantly differentially regulated by secondary challenge with N.brasiliensis in lactating rats (P<0.05, FC>1.5, MTC 0.05). (DOCX)  Click here for additional data file

Paper: PMC3116830
